Source: Rummagene, which extracts columns of genes from supplementary tables. Genes are given as human symbols even where the study used another organism, and not in the table's order.

Genes (12): CYBB DGKK DUOX1 DUOX2 GAPDH IL1B IL6 NOX1 NOX3 NOX4 NOX5 TNF
Column: 11658_2023_Article_435.nxml--Gene
Caption: for PCR were designed by Invitrogen software, and their sequences are listed in Table **1**  Primer sequences used in the studyDGKKReverseNOX1NOX2NOX3NOX4NOX5DUOX1DUOX2IL6IL1BTNFGAPDHDgkkForwardIl6Il1bTnfGapdh

Paper: PMC10035494
